Paper: PMC10338675
Gene lists read by software from the paper's tables and supplementary files (Rummagene). Names were converted to human gene symbols, whatever the organism studied; row order is not kept.

Column: 42003_2023_5092_MOESM3_ESM.xlsx-Fig8-Fig8a
Caption: all the graphs and charts in the main figures are available as Supplementary Data **1**  Supplementary Data 1
Genes (160): ABCA1, ABCC3, ABHD14A-ACY1, ABI3BP, ACTA2, ACY1, ADAM23, ADAMTSL2, AFF3, ANGPTL4, AQP1, ARHGAP36, ARHGDIB, ASCL1, B3GAT1, BDKRB2, BEND4, BMP7, CA12, CABP7, CACNA2D2, CADM3, CCL2, CD44, CD68, CDC42EP1, CHD5, CHGA, CHGB, CHRM2, CHST15, CNTNAP2, CNTNAP5, COL4A1, COL4A2, COLGALT2, COTL1, CPA4, CSF1, CXCR4, DBH, DCN, DLK1, DPT, DRAM1, DRD2, EGFL7, EGR1, EPHA2, ERCC5, EVA1A, FABP5, FAM163B, FBXO16, FBXO2, FHIP1A, FLNC, FNDC5, FOS, FOSB, FRRS1L, FSTL3, GABRA3, GABRB3, GATA2, GCOM1, GDF15, GPR50, GRIN1, HAND1, HAS2, HBEGF, HERC3, HES1, HGF, HMX1, HS6ST3, IFITM10, IGFBPL1, IL13RA1, ITGA1, ITGA4, ITGA5, ITGB3, ITM2A, KCNJ9, KIF20A, KIRREL1, KRT18, LBH, LINGO1, LPAR1, LRRC17, LUM, MGP, MME, MSN, NEDD9, NEFL, NEFM, NEK6, NFASC, NICN1, NID2, NMNAT2, NRG1, NRP1, NT5E, NTNG1, NTNG2, NTRK3, NUAK1, OPRD1, OPRM1, OTOR, PALM2AKAP2, PAPPA, PAPSS2, PCDH1, PCDHGB2, PHACTR2, PIEZO1, PIMREG, PLAT, PLAU, PLK1, PRICKLE1, PRNP, PRSS23, PTGS1, PTX3, RAI2, RASL11B, RTL1, RUNX1, S100A16, SCN4B, SEL1L3, SERPINE1, SEZ6L, SLIT2, SOCS3, SOX5, SRRM4, SUSD2, SYT16, TENT5C, THBS1, TM4SF1, TMEM178B, TNC, TNFAIP2, TPM1, TSPOAP1, UNC13D, VAT1L, VIP, VWA5B2, WSCD2, ZC3H12C

Column: 42003_2023_5092_MOESM3_ESM.xlsx-Fig8-Unnamed_1
Caption: all the graphs and charts in the main figures are available as Supplementary Data **1**  Supplementary Data 1
Genes (161): ABCA1, ABCC3, ABHD14A-ACY1, ABI3BP, ACTA2, ACY1, ADAM23, ADAMTSL2, AFF3, ANGPTL4, AQP1, ARHGAP36, ARHGDIB, ASCL1, B3GAT1, BDKRB2, BEND4, BMP7, CA12, CABP7, CACNA2D2, CADM3, CCL2, CD44, CD68, CDC42EP1, CHD5, CHGA, CHGB, CHRM2, CHST15, CNTNAP2, CNTNAP5, COL4A1, COL4A2, COLGALT2, COTL1, CPA4, CSF1, CXCR4, DBH, DCN, DLK1, DPT, DRAM1, DRD2, EGFL7, EGR1, EPHA2, ERCC5, EVA1A, FABP5, FAM163B, FBXO16, FBXO2, FHIP1A, FLNC, FNDC5, FOS, FOSB, FRRS1L, FSTL3, GABRA3, GABRB3, GATA2, GCOM1, GDF15, GPR50, GRIN1, HAND1, HAS2, HBEGF, HERC3, HES1, HGF, HMX1, HS6ST3, IFITM10, IGFBPL1, IL13RA1, ITGA1, ITGA4, ITGA5, ITGB3, ITM2A, KCNJ9, KIF20A, KIRREL1, KRT18, LBH, LINGO1, LPAR1, LRRC17, LUM, MATR3, MGP, MME, MSN, NEDD9, NEFL, NEFM, NEK6, NFASC, NICN1, NID2, NMNAT2, NRG1, NRP1, NT5E, NTNG1, NTNG2, NTRK3, NUAK1, OPRD1, OPRM1, OTOR, PALM2AKAP2, PAPPA, PAPSS2, PCDH1, PCDHGB2, PHACTR2, PIEZO1, PIMREG, PLAT, PLAU, PLK1, PRICKLE1, PRNP, PRSS23, PTGS1, PTX3, RAI2, RASL11B, RTL1, RUNX1, S100A16, SCN4B, SEL1L3, SERPINE1, SEZ6L, SLIT2, SOCS3, SOX5, SRRM4, SUSD2, SYT16, TENT5C, THBS1, TM4SF1, TMEM178B, TNC, TNFAIP2, TPM1, TSPOAP1, UNC13D, VAT1L, VIP, VWA5B2, WSCD2, ZC3H12C
